Paper: PMC5873916
Source: Rummagene, which extracts columns of genes from supplementary tables. Genes are given as human symbols even where the study used another organism, and not in the table's order.

Column: 1273.nxml--Nearest_Gene
Caption: FASTA and EMMAX, with an addition eight SNPs identified as significant using EMMAX only (**Table 3**)  Top ten markers associated with viral loadFBN2RANBPMB3GALNT2SKICLEC16ATNRRAPGEF2CARSSMARCA5TNIKU/PaSCARF2
Genes (9): AP1AR CORO1B CYP1A1 DRD2 IFT88 KIF6 KPNA1 MYO10 RANBP9

Column: 1273.nxml--Gene
Genes (11): B3GALNT2 CARS1 CLEC16A FBN2 RANBP9 RAPGEF2 SCARF2 SKI SMARCA5 TNIK TNR
